Paper: PMC9767965
Gene lists read by software from the paper's tables and supplementary files (Rummagene). Names were converted to human gene symbols, whatever the organism studied; row order is not kept.

Column: Image_4.pdf-0-CXCL14
Caption: Click here for additional data file
Genes (124): ADORA2A, B2M, BTLA, BTNL2, CCL1, CCL11, CCL13, CCL14, CCL15, CCL16, CCL17, CCL18, CCL19, CCL2, CCL20, CCL21, CCL22, CCL23, CCL24, CCL25, CCL26, CCL27, CCL28, CCL3, CCL4, CCL5, CCL7, CCL8, CCR1, CCR10, CCR2, CCR3, CCR4, CCR5, CCR6, CCR7, CCR8, CCR9, CD160, CD244, CD27, CD274, CD276, CD28, CD40, CD40LG, CD48, CD70, CD80, CD86, CD96, CSF1R, CTLA4, CX3CL1, CX3CR1, CXCL1, CXCL10, CXCL11, CXCL12, CXCL13, CXCL2, CXCL3, CXCL5, CXCL6, CXCL8, CXCL9, CXCR1, CXCR2, CXCR3, CXCR4, CXCR5, CXCR6, ENTPD1, HAVCR2, HHLA2, ICOS, ICOSLG, IDO1, IL10, IL10RB, IL2RA, IL6, IL6R, KDR, KIR2DL1, KIR2DL3, KLRC1, KLRK1, LAG3, LGALS9, LTA, MICB, NECTIN2, NT5E, PDCD1, PDCD1LG2, PVR, RAET1E, STING1, TAP1, TAP2, TAPBP, TGFB1, TGFBR1, TIGIT, TMIGD2, TNFRSF13B, TNFRSF13C, TNFRSF14, TNFRSF17, TNFRSF18, TNFRSF25, TNFRSF4, TNFRSF8, TNFRSF9, TNFSF13, TNFSF13B, TNFSF18, TNFSF4, TNFSF9, ULBP1, VSIR, VTCN1, XCR1

Column: Table_1.pdf-0-ID
Caption: in glycolysis and cholesterol synthesis play an important role in tumorigenesis (9, 10) ( **Figure S1A**)  Click here for additional data file
Genes (7): AAAS, GCK, GCKR, NDC1, NUP107, NUP133, NUP153

Column: Table_1.pdf-1-Unnamed_3
Caption: in glycolysis and cholesterol synthesis play an important role in tumorigenesis (9, 10) ( **Figure S1A**)  Click here for additional data file
Genes (9): NUP155, NUP160, NUP188, NUP205, NUP210, NUP214, NUP35, NUP37, NUP43

Column: Table_1.pdf-2-Unnamed_3
Caption: in glycolysis and cholesterol synthesis play an important role in tumorigenesis (9, 10) ( **Figure S1A**)  Click here for additional data file
Genes (6): NUP50, NUP54, NUP62, NUP85, NUP88, NUP93

Column: Table_1.pdf-3-NUP98
Caption: in glycolysis and cholesterol synthesis play an important role in tumorigenesis (9, 10) ( **Figure S1A**)  Click here for additional data file
Genes (5): POM121, POM121C, RAE1, RANBP2, SEC13

Column: Table_1.pdf-4-SEH1L
Caption: in glycolysis and cholesterol synthesis play an important role in tumorigenesis (9, 10) ( **Figure S1A**)  Click here for additional data file
Genes (7): ADPGK, ALDOA, ALDOB, ALDOC, BPGM, ENO1, TPR

Column: Table_1.pdf-5-Unnamed_3
Caption: in glycolysis and cholesterol synthesis play an important role in tumorigenesis (9, 10) ( **Figure S1A**)  Click here for additional data file
Genes (8): ENO2, ENO3, GAPDH, GAPDHS, GNPDA1, GNPDA2, GPI, HK1

Column: Table_1.pdf-6-HK2
Caption: in glycolysis and cholesterol synthesis play an important role in tumorigenesis (9, 10) ( **Figure S1A**)  Click here for additional data file
Genes (6): HK3, PFKFB3, PFKFB4, PFKL, PFKM, PFKP

Column: Table_1.pdf-7-PGAM1
Caption: in glycolysis and cholesterol synthesis play an important role in tumorigenesis (9, 10) ( **Figure S1A**)  Click here for additional data file
Genes (8): ACAT2, PGK1, PGK2, PGM2L1, PGP, PKLR, PKM, TPI1

Column: Table_1.pdf-8-CYP51A1
Caption: in glycolysis and cholesterol synthesis play an important role in tumorigenesis (9, 10) ( **Figure S1A**)  Click here for additional data file
Genes (8): DHCR24, DHCR7, EBP, FDFT1, FDPS, GGPS1, HMGCR, HMGCS1

Column: Table_1.pdf-9-HSD17B7
Caption: in glycolysis and cholesterol synthesis play an important role in tumorigenesis (9, 10) ( **Figure S1A**)  Click here for additional data file
Genes (11): IDI1, IDI2, LBR, LSS, MSMO1, MVD, MVK, NSDHL, PMVK, SC5D, SQLE

Column: Table_1.pdf-10-TM7SF2
Caption: in glycolysis and cholesterol synthesis play an important role in tumorigenesis (9, 10) ( **Figure S1A**)  Click here for additional data file
Genes (7): PFKFB1, PFKFB2, PPP2CA, PPP2CB, PPP2R1A, PPP2R1B, PPP2R5D

Column: Table_1.pdf-31-Hub_gene
Caption: in glycolysis and cholesterol synthesis play an important role in tumorigenesis (9, 10) ( **Figure S1A**)  Click here for additional data file
Genes (7): CACNG4, CKMT2, GGH, MME, SLC22A31, SLC30A2, SYN3
